Source: Rummagene, which extracts columns of genes from supplementary tables. Genes are given as human symbols even where the study used another organism, and not in the table's order.

Genes (14): ADCYAP1R1, COBL, CRHR1, CRHR2, CRP, DRD3, DRD4, MT-ND5, OPRL1, PRTFDC1, RGS2, SLC18A2, SLC6A3, TLL1
Column: main.nxml--Study_type
Caption: SNP exceeded genome-wide significance.112 Genetic characteristics of PTSD in current review are summarized in **Table 1**  Summary of genes significantly associated with PTSD from current reviewFamily studyTwin studyCandidate geneDAT1DRD4DRD3Serotonergic system5-HT2AHPA axisCRHR2CRHR1ADCYAP1R1Other systemsOPRL1CRPSLC18A2RGS2GWASTLL1COBLAC068718.1 (lincRNA gene)PRTFDC1Mitochondria genomeMT-ND5

Paper: PMC8343811
